Source: Rummagene, which extracts columns of genes from supplementary tables. Genes are given as human symbols even where the study used another organism, and not in the table's order.

Genes (17): DOT1L, SMIM43, COL11A1, MSR1, PACS1, WNT4, GRK5, EYA4, BLK, HOXB3, HMGA2, PTHLH, JAZF1, NT5DC1, ZNF98, CSMD1, PTBP3
Column: annrheumdis-2012-202081.nxml--Nearest_gene
Caption: concordance. Replication of association with osteoarthritis for the signals highlighted from the overlap analysis (**tables 1**)  Shared genetic determinants (p≤1.0×10−3) between osteoarthritis and heightWNT4COL11A1TMEM155EYA4NT5DC1JAZF1MSR1CSMD1BLKROD1GRK5PACS1PTHLHHMGA2HOXB3DOT1LZNF98

Paper: PMC3664369
